Paper: PMC10350295
Gene lists read by software from the paper's tables and supplementary files (Rummagene). Names were converted to human gene symbols, whatever the organism studied; row order is not kept.

Column: v1.xml-Table_2-PK_Parameter
Genes (5): UGT1A4 UGT1A1 CYP2C9 CYP2B6 CYP1A2
